Paper: PMC12092876
Gene lists read by software from the paper's tables and supplementary files (Rummagene). Names were converted to human gene symbols, whatever the organism studied; row order is not kept.

Column: 12672_2025_Article_2640.nxml-Table_3-Gene
Genes (6): ATM, BRCA1, BRCA2, BRIP1, CHEK2, PALB2
